Source: Rummagene, which extracts columns of genes from supplementary tables. Genes are given as human symbols even where the study used another organism, and not in the table's order.

Genes (26): CD4, CD8A, PECAM1, FUT4, CD44, CD7, CCR6, IDO1, MRC1, TBX21, PTPRC, MUC1, B3GAT1, SELPLG, VSIR, EGFR, TNFRSF8, CD2, CD274, CD68, HAVCR2, CD69, MMP9, NCAM1, CD5, CD163
Column: media-1.xlsx-S1_Antibodies_and_Panel-CODEX_panel_for_cHL
Caption: of sodium azide, and stored at 4°. The antibody panels can be found in **Supplementary Table 1**

Paper: PMC10327211
